Source: Rummagene, which extracts columns of genes from supplementary tables. Genes are given as human symbols even where the study used another organism, and not in the table's order.

Genes (151): ADAMDEC1, ADAMTS1, ADH1C, ADIRF, AICDA, ANGPTL7, ASB5, ASPN, ATF3, BCHE, BEX1, C11orf86, C3, CA4, CACNA1H, CAPN8, CCDC69, CCL21, CD19, CD22, CD3D, CD48, CD53, CDHR1, CDHR2, CFD, CFH, CHGA, CHP2, CHRDL1, CHRNA3, CILP, CKMT1B, CLCA1, CLMP, COL14A1, COL17A1, CPE, CPXM2, CXCL14, CYP3A5, DES, DNAJB1, EGR1, ELN, EPHB2, ERN2, FBLN1, FBLN2, FBLN5, FBXO32, FCAMR, FCMR, FLNA, FNDC1, FOS, FOSB, FOXF2, GAP43, GCSAM, GFRA3, GREM1, GREM2, HBA1, HBA2, HBB, HMCN2, HSPA1A, HSPA1B, HSPA2, HSPB1, HSPB7, HSPB8, HSPH1, ITGB8, ITLN1, KCTD12, LEFTY1, LIPH, LMTK1, LRIG1, MAL, MASP1, MFAP5, MLLT11, MND1, MPZ, MT3, MYBL1, MYH3, NEXN, NFKBIA, NOTCH3, NPTX1, NSG2, OLFM4, PCOLCE, PCP4, PECAM1, PITX1, PLAC9, PLIN4, PLN, PLPP3, PNCK, PPP1R15A, PPP1R1B, PRAC1, PRPH, PRUNE2, PSD, PTGIS, PYY, RAMP1, RELN, RTN1, S1PR3, SCG2, SCGN, SCNN1B, SERPINA9, SERTAD1, SFN, SFRP2, SLC25A4, SLC2A5, SMOC2, SORBS2, SOX10, SPINK1, SPINK4, SRPX, ST6GALNAC1, STMN2, TACR2, TBC1D10C, TCL1A, TGM2, THBS4, TJP3, TMEM238, TMEM47, TNFRSF12A, TPM2, TRABD2A, TTYH1, VNN2, VWF, WFDC1, WFDC2, YBX3
Column: mmc2.xlsx-Table_S4-Table_S4_top10_markers_for_each_cluster; mmc2.xlsx-Table_S4-Unnamed_8

Genes (196): ACTA2, ACTB, ACTG2, AEBP1, AGR2, ANPEP, APOD, APOE, AQP8, ARHGDIA, ATP5F1E, ATP5MG, ATP6V0C, B2M, BTG2, C1QA, CA1, CA2, CA4, CALD1, CAV1, CCDC80, CCL19, CCL21, CCN1, CCN2, CDHR5, CEACAM7, CIRBP, CNN1, COL1A1, COL1A2, COL3A1, COL4A1, COL6A2, COX6A1, COX6C, COX7C, CTSD, DEFA5, DNAJB1, DSTN, DUSP1, DYNLL1, EEF1A1, EEF1D, EGR1, EPCAM, FAU, FCGBP, FDCSP, FGL2, FHL1, FN1, FOS, FOSB, GADD45B, GAPDH, GSN, H2AZ1, H3-3A, HBA1, HBA2, HBB, HLA-A, HLA-B, HLA-C, HLA-E, HSP90AA1, HSPA1A, HSPA8, IER2, IER3, IGFBP4, IGFBP7, ITLN1, JCHAIN, JUNB, JUND, KLF6, KRT19, KRT8, LGALS3, LMNA, MFAP5, MGP, MT-CO1, MT-CO2, MT-CO3, MT-ND1, MT-ND2, MT1G, MT1H, MT2A, MUC12, MUC13, MUC2, MUC5B, MYH11, NACA, NR4A1, OLFM4, PENK, PER1, PHGR1, PPIA, PTGDS, PTMA, PYY, REG4, RPL10A, RPL12, RPL14, RPL15, RPL17, RPL19, RPL21, RPL22, RPL23, RPL23A, RPL24, RPL26, RPL27, RPL30, RPL31, RPL32, RPL34, RPL35A, RPL36A, RPL37, RPL37A, RPL38, RPL39, RPL4, RPL41, RPL5, RPL6, RPL7A, RPLP1, RPLP2, RPS10, RPS12, RPS13, RPS14, RPS15A, RPS16, RPS18, RPS19, RPS20, RPS21, RPS23, RPS24, RPS25, RPS26, RPS27, RPS27A, RPS28, RPS29, RPS3, RPS3A, RPS4X, RPS6, RPS7, RPS8, S100A10, S100A6, S100P, SELENBP1, SERF2, SFN, SLC26A2, SOCS3, SPARCL1, SPINK1, SPINK4, SYNM, SYNPO2, TAGLN, TFF1, TFF3, THBS1, TMA7, TMSB4X, TNXB, TPM1, TPM2, TPT1, TUBA1A, TXN, UBC, UQCRB, VIM, VMP1, YBX1, ZFP36, ZG16
Column: mmc2.xlsx-Table_S13-Table_S13_Differentially_expressed_genes_between_group_spastic_and_control

Genes (191): ACTA2, ACTB, ACTG2, AEBP1, AGR2, ANPEP, APOD, APOE, AQP8, ARHGDIA, ATP5F1E, ATP5MG, ATP6V0C, B2M, BTG2, C1QA, CA1, CA2, CA4, CALD1, CAV1, CCDC80, CCL19, CCL21, CCN1, CCN2, CDHR5, CEACAM7, CIRBP, CNN1, COL1A1, COL1A2, COL3A1, COL4A1, COL6A2, COX6A1, COX6C, COX7C, CTSD, DEFA5, DNAJB1, DSTN, DUSP1, DYNLL1, EEF1A1, EEF1D, EGR1, EPCAM, FAU, FCGBP, FDCSP, FGL2, FHL1, FN1, FOS, FOSB, GADD45B, GAPDH, GSN, H2AZ1, H3-3A, HBA1, HBA2, HBB, HLA-A, HLA-B, HLA-C, HLA-E, HSP90AA1, HSPA1A, HSPA8, IER2, IER3, IGFBP4, IGFBP7, ITLN1, JCHAIN, JUNB, JUND, KLF6, KRT19, KRT8, LGALS3, LMNA, MFAP5, MGP, MT1G, MT1H, MT2A, MUC12, MUC13, MUC2, MUC5B, MYH11, NACA, NR4A1, OLFM4, PENK, PER1, PHGR1, PPIA, PTGDS, PTMA, PYY, REG4, RPL10A, RPL12, RPL14, RPL15, RPL17, RPL19, RPL21, RPL22, RPL23, RPL23A, RPL24, RPL26, RPL27, RPL30, RPL31, RPL32, RPL34, RPL35A, RPL36A, RPL37, RPL37A, RPL38, RPL39, RPL4, RPL41, RPL5, RPL6, RPL7A, RPLP1, RPLP2, RPS10, RPS12, RPS13, RPS14, RPS15A, RPS16, RPS18, RPS19, RPS20, RPS21, RPS23, RPS24, RPS25, RPS26, RPS27, RPS27A, RPS28, RPS29, RPS3, RPS3A, RPS4X, RPS6, RPS7, RPS8, S100A10, S100A6, S100P, SELENBP1, SERF2, SFN, SLC26A2, SOCS3, SPARCL1, SPINK1, SPINK4, SYNM, SYNPO2, TAGLN, TFF1, TFF3, THBS1, TMA7, TMSB4X, TNXB, TPM1, TPM2, TPT1, TUBA1A, TXN, UBC, UQCRB, VIM, VMP1, YBX1, ZFP36, ZG16
Column: mmc2.xlsx-Table_S13-Unnamed_8

Paper: PMC13694789
